Paper: PMC5125005 (part 2 of 2)
Source: Rummagene, which extracts columns of genes from supplementary tables. Genes are given as human symbols even where the study used another organism, and not in the table's order.

Column: srep37099-s2.xls-Gain_and_Loss_genes-Unnamed_3
Caption: Supplementary Sheet
Genes (490): FAM32A, SPCS3, INPP4A, NEK9, FRY, IFT22, PLA2G6, RPS6KB2, AQP3, POT1, POLD1, PHF21A, BTF3, EMC1, ETNK2, AFG2B, KYAT1, CPM, RRAGC, KIT, ENSA, MTR, IFITM2, CBL, KAT5, TEX264, ETFB, ADH5, NFKBIB, UPF1, DNM1, PIP4K2B, ALPI, FIBP, SLC38A10, HK3, GPR63, KIF1A, KCTD12, NRAP, ZNF33B, HOXB6, RBMS3, GTF2A2, TPMT, KPNA3, RAD51C, FAF2, OGFR, CYB561D2, MCM2, KCTD5, ARID3A, MBOAT7, USP1, GFUS, CTNNA3, NDUFB6, JAKMIP2, TNPO3, ZNF185, GTF2H1, POLR1C, SLC20A1, TRPV1, EHF, RPL26, BCAT1, ARSA, ACTL6A, MICU1, XRCC4, SAP130, PGAM1, IL6ST, IPPK, AEBP1, CACNA1H, ZC3H11A, MTMR3, GLI2, ATXN1, PARP8, PRKAR1B, TNFAIP3, DNAJC3, MAK16, CSF2RB, CHMP5, RNF41, ALDH1B1, ZBTB7C, PSMD11, RRP9, FLI1, KLK15, ZNF432, SRM, ELMO3, RELB, APCS, SMYD2, DYRK1A, ZMIZ2, CREBBP, HPCA, MMRN1, ARPC4, TRMT5, PEG3, ITGAL, CEBPE, MOCS2, TRMT2B, COLQ, MYL4, GMFG, ADGRG6, SLC12A6, WARS1, GP1BA, NAT8, NKAPD1, NR2F2, TM6SF1, YIPF3, ZNF493, SPEG, ADAMTS20, PLA2G4A, SIX2, PSG3, GADD45A, SPATA31C2, CETN3, CNOT1, CORO7, RIPK4, GLRX3, MTF1, MAP2K2, GCAT, POLG, ZC2HC1A, GPNMB, TBC1D10B, POLE2, GZMK, ARF3, USP33, HMOX1, ZC3H12A, VAMP7, EEF1D, POLR2C, SNF8, KCNN2, PREPL, DHX8, SNRPD3, INSRR, APTX, DAD1, PARK7, NCOR2, SLC9A8, ATG16L1, HMGXB4, DNAJA3, PGGHG, GPATCH2L, PHOX2B, SPTBN4, BLCAP, CCZ1B, ZNF250, TBL3, DDHD2, CCNB1, APMAP, NFKB1, EGLN3, SS18L2, ERI3, OPTN, TES, DAP3, AP1B1, ASF1B, UNC93B1, PSME3IP1, ZNF580, GPR19, CXCL12, MRPS22, SMU1, SYT11, NOL6, CARMIL1, TPCN1, EEF1A1, MRPL44, AGFG2, MRPS31, NUP58, BLZF1, R3HDM2, ANAPC15, RTEL1, LBH, CCHCR1, EIF1AX, SYNE2, MUC6, ADAM11, DUSP4, CHIC2, CYP2E1, MAP4K2, YIPF2, DHX40, KLHL18, ZNF282, LRRC41, CBY1, TRAF3, BICRA, ARPP19, ANKHD1, COXFA4, HOXC6, S1PR5, CYP20A1, C3, ZFTRAF1, C1QL1, YIPF5, PDZD7, ERG, SMPDL3B, MSLN, PROCR, S100A6, LPAR6, TCIRG1, TEX261, POGLUT1, RRAGD, ARCN1, TTC17, LIPE, C6orf62, ITGA4, PSMG2, GREM1, SRPRA, MORN1, AOC3, DCTN5, HTR1F, PSME3, YWHAZ, EFHC2, BUD23, LRP10, RPL11, ASXL2, RBM14, RPL31, SLC35H1, MED7, MTSS1, PMPCA, PLIN1, BCAS3, CCDC88C, NOTCH2, MAPK8IP3, COX7A2, AOC2, EXOSC7, EN1, LMO4, PITPNA, PLK2, SVIL, TANK, PSMB6, IRF5, RNF130, CFTR, PTP4A3, NNT, PIP4K2C, TAS2R10, FOCAD, PTRH2, APEX2, PIAS2, APBA2, TMEM255A, MAP1S, MYBPH, ZSCAN16, LSM6, TFAP4, PRKAB2, PRPF19, TAF9B, TSPAN6, SMARCE1, INTS11, TMX2, LDB1, EPHA2, IGFLR1, HERC2, OTUB1, TMEM97, SOWAHC, TRHDE, SAT1, XPO6, BSG, NFYB, ATP6V0C, CD82, RNF19B, CYP2J2, AAK1, NFIB, PLAGL1, MYCL, ABAT, SMG1, HERC4, IST1, CALM1, IQSEC1, DESI2, EIF4B, NUMB, STOML2, GTF2E2, IL17RA, THADA, RAP1GAP2, NDRG4, MTERF1, LDOC1, DDX11, CERS6, ARHGEF1, SRD5A1, CCDC86, RFXANK, CSGALNACT1, TYMP, TMC5, CDK9, ANKFY1, CSTA, TXN2, PIH1D1, COPS7B, CACYBP, KRT32, DHDDS, CST8, AGO1, RNF126, APBA1, TFIP11, ABCA12, HMGXB3, GGA2, CDCP1, DGCR2, UBE2E3, NIT1, CXCR5, BCORL1, FRAT2, IRF9, PAPOLA, FAM13B, SOX12, TCF7L1, CCDC90B, TFAM, SMIM8, CCDC93, GALNT1, USP19, SEMA3B, PAK1, DMWD, NLGN3, EVI2A, CASS4, UBE2E1, MMP9, SPACA9, ERCC2, REC8, BBX, HIVEP3, ZNF16, ACACA, RPS27, BIN2, EGR3, KTN1, CD37, PLCG2, SEMA4C, FAM50A, TRIM66, IDH3A, MED17, CAD, NUCKS1, RABGAP1L, THEMIS2, HMGB1, COPS2, WBP11, SCNN1D, ARF5, RPL23, DNMT1, RHOG, HOPX, SBNO1, CREM, OSBPL2, AKAP8L, MAP2K6, HLA-E, AIM2, PDSS2, RWDD3, RPS17, RBM42, RPS27L, NFKBIA, HIPK3, COL14A1, CD84, NDEL1, CBR4, LIPT1, TUT7, ZNF574, TRABD, NSA2, NAA38, TPM4, ASAP3, FLNA, DFFB, KDM5B, C1RL, FGL2, CYTH4, PNMA3, CALB2, TNFRSF1A, ASTE1, GAB2, FEM1C, LCP1, HTRA2, H2AC4, GOSR1, PLCB2, AGPS, RPL3, HERPUD1, SAFB2, ATXN3, CCR6, FJX1, MTMR7, RAE1, PAK1IP1, AIFM1, MMRN2, SALL2, CCN2

Column: srep37099-s2.xls-Gain_and_Loss_genes-Unnamed_4
Caption: Supplementary Sheet
Genes (497): SNCA, BHLHE41, CSNK2B, ACP2, RBM4, RUSC2, FANCG, SLC9A2, SERPINE2, USP48, VAPB, MED12, SMIM14, NOP16, ACO2, COQ3, NKRF, DYRK1B, CCDC106, S100A8, SSR2, TAS2R3, CILP, MPRIP, KDM4B, HMGN4, NF2, NDRG2, TBKBP1, YTHDC2, CCDC85B, MTMR4, HSPBP1, PA2G4, M6PR, TNC, SEC24C, SMARCC1, ERH, SERPINB1, MSMO1, PELI2, MYOM1, DUOX1, RCAN1, LRBA, LRFN4, TXNDC15, CDH17, PBX3, FHL3, HAGH, SGCE, PSMC3IP, PMF1, DDX3Y, SNX17, PSG6, SIPA1L1, BAD, RPL28, KCNMB2, G0S2, N4BP3, LY75, BBC3, KLF9, GLG1, CALCB, H2AC18, BOLA1, MT1M, TCN1, MYD88, SCAF8, LXN, IFNA4, PWP2, ACADVL, NRCAM, GPATCH3, SLC2A1, EPPK1, ATXN7L3B, SAMSN1, TOR4A, COPG1, PTPN14, CHI3L1, TCF21, HPS6, JARID2, ZNF34, ASB6, ISG20L2, ERCC1, AVL9, BAX, ZYX, UBXN1, MAGEC2, RPS13, PRKCA, IFNG, TRIM2, SLC4A7, OTUD4, DIDO1, CADM1, MTMR14, GIGYF2, METTL18, DIS3, GUCA2B, BICD2, PCSK7, LIG3, SLIRP, TP53I11, ELAC1, CA9, PPP1CA, PAXIP1, TUBGCP5, CPSF7, HPF1, BHLHE40, RAD51B, PEX5, KIF21B, PUS3, TYW2, CRIP1, VIP, CBLN1, CTPS2, UROS, SSB, LINS1, NCKAP1, ABCD3, CAMTA2, PIN4, ACAN, MADD, IL12RB1, IDUA, PISD, ZBTB7B, SEC13, SPOP, ITGAV, BBS10, EIF3I, USP13, UTF1, TPI1, SLC6A7, ACVR1B, ATP1A1, FAM149B1, TANC2, ZC3HAV1, CDKAL1, ROCK1, DNMBP, MTCL1, SCGN, TNIP3, TIMM8A, CD101, TGFBR2, AFM, GNS, NFATC1, UGT8, DPH5, CDC42, PPIF, RRP12, QTRT1, KRT8, WASHC3, WWP1, RNF113A, RORA, PPARA, RO60, KCNK7, ZNF232, STAT2, DYRK2, BANF1, ECI1, PXMP2, SLURP1, AKIRIN2, CHAT, FAM20B, EMD, NAB2, ZNF32, PLK4, ANKRD46, GPRC5B, ANKRD40, ATP5F1E, NEK1, GCN1, DIO3, EMG1, BCCIP, PLIN3, MAP1LC3C, PCDHA2, TNNI3K, GLT8D1, MFGE8, HLA-C, AHDC1, PRKD2, ACTMAP, RARG, DUSP7, MBTPS2, CA3, ODR4, B3GAT3, ZNF12, RPA4, PAFAH1B3, RAPGEF1, ZNF184, TRIM13, HRH1, GGNBP2, PCYOX1L, ZNF214, SLPI, CBLB, RNF185, TAB2, TBC1D1, PKM, ACSM5, BRAP, HS3ST1, MACO1, SMAD6, EHBP1, CACNB1, LECT2, MLH3, MOCS3, TSSK1B, AGXT, VPS33A, SLC5A3, SNX4, AKR7A2, CCL1, ACVR2A, VRK1, AVEN, SIKE1, HNRNPF, HAX1, COX15, PCYOX1, EDF1, MRPS16, ZPR1, PBX1, USP24, NLK, SLC35D2, MINAR1, TXK, CABYR, COQ2, MTMR1, ATP5IF1, MDC1, MAP4, SEC22B, SEC62, BAG2, SNRPF, PAX4, LONP1, ABHD17B, KAT2B, ATP5MJ, RPL27, ACTC1, GTF2F2, GEMIN4, DDIT4, LPCAT3, BARD1, GALNT8, HLA-DPA1, ZC3H3, SKAP2, NUBP2, SLC6A16, DHX34, ING2, GNL1, RAB11FIP2, CDC37, SELENBP1, SURF2, TIA1, CCDC59, SH3BGR, SLC7A9, NELFE, PAPSS1, FZD9, FADS3, NRGN, WDR43, SOCS3, STAU1, ORC1, KDM7A, CCN1, FKBP1A, MAP4K4, PLPPR2, CRIPT, DCHS1, OCRL, CIAO2B, MAGED1, LRP3, SLC39A14, NOL7, CPD, PIWIL2, PFKM, JAK1, ABHD17A, GCK, AKR1A1, MAP3K14, HECW1, ALG5, RPS24, PBRM1, WAPL, GPR3, MEIS2, GPI, XPNPEP2, CFAP298, SSR4, ERAP2, HNRNPU, ELOVL1, NDUFA7, TRAF6, ATP6V1G2, POLA2, SLTM, IRF1, ZBTB17, GSG1, TMOD2, SKIC2, TMEM184C, SLC27A5, SLC22A14, INTS3, LSR, PHLPP2, CDC42BPA, RGS17, ALLC, CYSLTR1, TTPAL, CHD9, ATP5MC1, PPP1R12B, STX11, PIDD1, PTAFR, FHIP2B, RALGDS, WHR1, SETD1A, STX4, PCBP1, SLC5A6, ZNHIT1, SRSF11, MSMB, MSRB1, UQCRH, CLCN5, VNN1, ZNF667, INHBC, MED25, RPS20, C19orf53, ZNF141, DEDD, GRIA3, OLA1, NPEPPS, INO80B, PEX26, MTOR, RAB29, ADCY7, GZMB, LDLR, RHOBTB2, SEC61B, EPYC, CASR, SRP9, RRP1, PDXDC1, SPATS2, ANO1, OSBPL1A, TUBGCP2, SIGLEC9, NEO1, GALNT12, CTNNAL1, GDPD3, IL23A, SLC16A6, ZNF430, ZNF835, DEFB1, FUT1, ATG4B, CAPN15, SDHAF1, P4HB, PSCA, APBB1IP, CLASRP, GEM, PTGDR, CAVIN3, VBP1, IDS, AREG, RNF14, ABHD4, DEPDC5, GNB1, DAPK3, RNF144A, APH1A, CDCA4, SRRT, C5AR2, ID2, PMAIP1, ZNF79, MCUB, LAMTOR2, GLYR1, ZBED1, GRAP, MAMLD1, WDR12, FSCN2, GABPB1, ITGB4, CISH, TAOK2, UPB1, CDK20, ZNF207, ANKRD53, SLC38A6, PDCD6IP, NDUFAB1, SENP2, CHCHD3, PPP4R4, RNF146, PUS1, NUP62, ABCA1, UTP3, STX1A, MINDY1, KIAA0232

Column: srep37099-s2.xls-Gain_and_Loss_genes-Unnamed_5
Caption: Supplementary Sheet
Genes (485): CPSF6, RFK, CDH7, METTL5, ANKRD11, IPO9, THUMPD1, FA2H, ZMYM5, IFT52, BLK, KLHL24, ZC3H13, DDT, RFPL3, MSN, ZFP36, MAP2K3, ST14, URB1, ITGA2B, REPS1, MATN4, FRS3, NDUFA13, TMEM131, MAPK8IP2, PLP1, SPOUT1, KLRC3, XYLT1, TGFA, PAK2, SLC44A1, SCG3, PSMB2, ACTR10, CITED2, RTP4, SUPT6H, GCLC, EEIG1, SPTBN5, ORMDL2, MS4A6A, HADHA, SCD, TMEM131L, PTK2B, COA1, ARMC8, HLA-DPB1, ATP11A, MCMBP, CIAO1, FCGBP, EOLA2, LGALS3BP, ZNF562, SREBF1, OGFOD1, UQCRFS1, OPRL1, GMFB, LY86, OAS2, RAB8A, C11orf71, TFCP2, SLC4A2, ZNF839, GFOD1, TPBG, NEFH, GSTM3, KARS1, B3GNT2, POM121, MRTO4, OTUD3, TAF1, ZNF257, DNAH3, GAL3ST4, CYP7A1, RALA, CUL9, EBLN2, PERP, GHITM, ITCH, TLR8, PFAS, OBSCN, SF3B2, GPR27, GALNT11, POLR3K, ZNF551, RPL12, TCEAL9, FSD1, HARS1, PRDX4, RBKS, TUBA1C, TAGLN2, CPNE1, GTF3A, ELL, MAFB, CRTC3, RAD9A, TIMP4, SEC24B, CMTM6, PMEPA1, RBM3, XRCC5, KRR1, KLRG1, TWF2, TST, RFC4, CASP1, BCL6, TNFRSF10B, TRIB2, SP140L, PTTG1, BIRC3, SPATA20, PGK1, RPL36, IDH3G, TMEM33, HDC, TCEA1, PLEKHH3, KLHDC3, WIZ, SNUPN, GBE1, POLR3E, LDAH, WLS, CEBPB, SLC25A38, SMUG1, EIF3H, RAD1, GREM2, TIMM13, CHD3, TPRKB, CNOT7, RPL38, TIPRL, ABCG5, ACP5, FBXO21, PMP22, LY6G6D, HEY2, SF3B1, LRP6, TGFBI, TRIM36, ABCF1, TFE3, UROD, MRPS18B, MASP2, RPL24, TSR1, SEC61A2, RALB, TUBA1A, MYH10, EVI2B, KLHL12, CCNT1, NDUFAF4, G3BP1, CLOCK, NUBPL, RWDD2B, ALKBH1, NIF3L1, G3BP2, KCTD2, TIMM17B, NRG1, PPP2R5C, ZDHHC11, VRK2, ACSL1, ZNF358, FTO, HLA-DRA, GSAP, CCDC47, CAPRIN1, POLA1, TFR2, ATP6V1H, NFKB2, LRRTM2, NBR1, SCLY, PHB1, NMNAT2, ATP5PF, GDF11, RPS12, GNB2, KCTD14, ATP5MG, SPATA1, RNF34, NSFL1C, PON1, PLA2G7, ZNF468, OSBPL7, ESRRA, RPAP3, PALMD, DNPH1, UST, BMP4, LRCH1, COX5A, GTF2E1, MIS18BP1, SEC24D, CYP2R1, TARBP2, ECI2, TCTN1, HSF1, RAPSN, TUG1, EXD3, COQ8A, KCNAB3, ENDOU, BTN3A1, SLC6A1, SLC30A6, RWDD1, BCR, GRIN2D, ZCCHC10, PPIA, PRDM1, VAMP5, PSMA2, FBXL12, ADCY3, NARS1, KPTN, OMG, SMARCB1, EIF2B3, HERC1, MPZL1, PHC2, HLX, MAPK11, UNC119B, RRP8, RPS7, RPLP2, ACTB, NGFR, NDUFAF1, FETUB, PRODH, FAM114A2, CYCS, CST3, PSMA4, NLRX1, PSMB9, IFIT3, GTF3C2, INTS6, EIF4G1, HDGFL3, PRKCSH, ANAPC2, GYS2, ILF2, TBC1D5, RGS14, HEMK1, FLOT2, SEC16A, TTC1, RC3H2, CYP11A1, MTSS2, TBC1D9B, WWTR1, TTF2, POLR2E, CA2, P2RX1, MEFV, ADO, MAP2K4, ARG2, TMBIM4, SPEN, KAT8, ATG2A, DYNLL1, PIP5K1A, SLC25A1, TLR3, SOX1, MPZ, NDUFA8, EPHX1, RCOR1, DVL3, HLA-DQB1, SCYL2, IL18, RASAL2, DNAJB4, OXCT2, SMG7, ADK, MNT, ARSD, YTHDF1, IGL, AKAP7, SPAG9, PSMC2, H4C2, SART1, DAG1, PGAP2, DUSP1, CYP4F3, BACH1, NMD3, PIP, TTLL3, NDUFA6, PTER, THAP4, GNMT, FRK, FBXL18, PDCD10, CIC, HNRNPC, TSN, ATG4A, SHC3, MMP25, MMD, PNPLA6, BCKDHA, OCA2, SCAMP1, CD22, ABHD5, STN1, SERTAD2, ATOH1, SNIP1, OSMR, ZNF331, MRPL17, LRRK1, SUMO2, TACC1, PSORS1C1, RBL1, SKP1, BABAM1, RPS4Y1, ADAMTSL2, PRMT5, SPTLC2, CDH2, ZNF516, SATB2, ATP7A, ZFAND3, HECTD4, SDF4, MTMR10, SLFN12, KCNG2, TPM2, C11orf58, TIMM23, TDG, NODAL, EPB41L2, MYL12A, PCIF1, DHX35, PTGER2, FOXJ1, ABCD1, CANX, COX11, LRRC15, HPGDS, IMPDH1, UIMC1, PLAGL2, CDK2, RPL14, RCAN2, KLRB1, ELSPBP1, CDH4, SNAP29, GRK6, FBXO34, ZNF267, KCTD9, NUDT21, DNAJC8, KLHDC2, CAMLG, APPL2, ETFA, DCPS, SIVA1, EPHA4, SDC3, ZBTB44, NSDHL, USP53, HTN3, MAPK8, DENND2D, MAP4K3, ASF1A, CEP15, TRIM68, KCTD20, POLD2, P4HA2, PVR, CDC14B, SLC39A9, MDH1, LY96, ARHGAP1, MRPL20, TXNRD1, PID1, MILR1, GFER, SLK, DPYD, ZNF44, KIAA0513, PEX11A, CTAGE9, RPAP1, HSPH1, TMEM70, RNF103, IRF2, ITFG2, ZNF276, CIAO3, ZBTB43, GZMA, LIN7A, COX6B1, PPIH, MCM5, FASTKD2

Column: srep37099-s2.xls-Gain_and_Loss_genes-Unnamed_6
Caption: Supplementary Sheet
Genes (486): GLO1, CORO2B, TRIM23, TMEM230, DAZAP1, PDIA6, RAX, PYGB, BCL7A, EDNRB, VPS4A, S100P, MSANTD2, UBAP2L, TMCO6, ANGPT1, ASGR1, PDIA4, UBTD1, CHM, ADAM29, TMEM127, AFTPH, PEX2, KAT7, AHCYL1, HINT1, GORASP1, ADAM12, PIK3C2A, SIX5, DSTN, TMEM9B, SRSF2, ARL3, SKIL, CD52, PANK4, TET3, RB1CC1, KCNJ1, NDP, DUSP22, ZBTB48, KLF12, SECISBP2L, ALG12, TMC6, DIMT1, IVD, RXRB, DGCR8, PCLAF, PPARD, SMOX, THAP3, CLPP, CLCN6, PLS3, FBXO9, MIEF1, ATG3, SLC7A8, TUBGCP3, DICER1, PARD6B, FHL2, HSBP1, NPEPL1, PML, CDIP1, TMEM14A, C1GALT1C1, GPBP1L1, DKC1, MAP2K1, EDC3, THYN1, SGPP1, FRG1, LYRM4, CLIP4, HGS, MPIG6B, PC, RASA4, RLF, APOA2, BATF, BCL2L2, BNIP3, SERPINI1, FLOT1, TRAFD1, DUT, SGCB, NGLY1, COPS8, XAB2, HEXB, THG1L, ZC2HC1C, MEOX1, KIF5B, SLC35A3, CASC3, TMEM208, PI4KB, TBC1D15, C3orf18, PTPRO, EIF3K, KCTD15, TSC22D4, RPS21, TBC1D13, DPM1, PSMA6, RGS2, TNRC6B, TMEM14B, WWC3, IFRD2, CDC14A, GPX3, NSD2, TM9SF4, ESYT1, TMEM94, SNRNP40, TAPT1, MAP3K11, SECTM1, MTHFR, ADAT1, ABHD18, G6PD, PDIA3, SF1, KLC2, NAPG, CSF1R, DCAF6, CELSR1, ZNF280B, WEE1, EHD1, RANGAP1, USP8, CLNS1A, NMI, NUP37, SETDB1, DND1, PHF1, RBM12B, MYCN, CXCL6, HCFC2, TIMM10B, SIGLEC15, BAZ1B, KHDC4, LDLRAP1, ZNF195, CUX1, CD58, MBTPS1, MGAT3, NAP1L2, RAI1, DDB2, GART, SRGN, PDCD11, FLII, FGF5, KCTD13, AAAS, SETD6, PRKAA1, CABIN1, PRODH2, XAF1, JUND, PLEKHG6, RPF1, FAM53B, HYAL4, MYNN, TIMM50, SLC8A1, POLDIP3, AKIRIN1, THBD, FOXH1, PLAUR, ARMCX6, HACL2, NEU3, MED21, ADAR, KPNA4, IFIT5, NSUN3, ABHD8, EMC6, FAM174C, PTPRE, PJA2, SPATA2, SLC17A4, STIMATE, FUT7, FBXW12, HIVEP1, BCL3, GUF1, ADAM7, ARPC2, LY6H, RPL13A, VASP, ZNF335, TSHB, TSEN34, SIPA1, FOSL1, EN2, SLC27A3, OSGEP, RUNX2, SMG9, CDHR5, CELSR2, TMEM140, CPB1, P2RY6, IL1R1, CDK18, SOD2, PIGR, TPO, XRCC1, EBAG9, ATXN7, HNRNPH1, TNKS2, ZNF91, SOS2, PTCD2, LIFR, CDV3, AHCTF1, PLD1, IFT74, CAV2, MUC2, ILK, ALG8, RABL3, DBF4, IGFBP3, VGLL1, ITPK1, DEF6, GYS1, TIMP1, TMEM43, NBEAL2, MAGIX, MFSD11, MTMR2, SMPD1, CD47, ZCCHC14, PPP6R3, OXLD1, PLAG1, RPP14, MAPK1IP1L, AKR1C2, ABLIM3, ITGAM, AICDA, TMEM109, HDAC7, REXO2, LIG1, SPECC1L, RASSF4, HIKESHI, PPP4R2, TRPM6, MLEC, PSMD6, POLH, NUCB1, ATP6V1B2, FPGS, ROBO3, PLEKHJ1, DNTTIP2, PPAN, HK1, PTPN1, STEAP3, TGM2, NAA10, ENTPD7, PTPRA, POLRMT, MCCC1, HDAC6, MRPS30, SGSH, MALT1, MRPL46, GSDMD, AP1AR, DYNLT3, UTP14A, HEY1, B3GALT4, DCAF10, PRDM10, CHST15, NOL9, CTSL, ZGPAT, TGM3, ZNF862, GGT1, TMEM214, GALNT3, FCF1, MCTP1, ACKR5, GANAB, NAB1, TAP2, COX6C, DNAJB1, UBE2N, COX7B, SPTBN1, OTUB2, HUS1, TGS1, MAGEA3, CCDC69, BRIX1, MISP, MYL6, HNMT, LRRTM4, ENC1, STX3, CYP1B1, CAPN5, ZNF274, ZNF345, HPCAL1, SCAF11, APOLD1, RFX3, CNN2, SIM1, NDUFB11, MAPRE3, TRIM14, TRRAP, ZNF177, CREB3L2, AGPAT5, TMEM106B, HYOU1, CLCN7, RIF1, POP4, CCL18, FAM89B, B2M, EID1, MGAM, OSBPL8, HNRNPAB, QPCT, PUDP, FOXE1, CCNB1IP1, TACSTD2, RAB11FIP1, SIGLEC6, COX16, JRK, CER1, TYRO3, STX8, FASTKD5, TH, PFDN4, TTBK2, RAB35, IRS1, PLXDC1, AOX1, FAM193A, ATG12, SLC43A3, TSSK2, PALB2, ZNF76, ANKRD28, MAU2, AGTPBP1, COL9A2, TMEM248, PTCH1, TSR3, CD86, GPAA1, COPS3, DMAC2, ACTR6, IL24, KCNJ9, EML2, NSD1, CRTC1, CYBA, NID2, LPAR2, CRLF3, ST3GAL2, SSH3, RPL41, ANXA11, KLC1, RPL7, CLPS, APAF1, ARL8B, PTPRJ, MSC, UBE3C, NUP93, IAPP, HNRNPH3, C2CD2L, EGLN1, TMEM259, CERT1, ZNF426, RPL13, TAF7, SLC29A2, IGBP1, LIMK1, SPANXC, TOMM34, IFT57, GAL, SYT2, ICAM1, LCK, SEMA6D, WASHC5, P2RY10, LUZP2, VDAC3, SIX3, COPS4, EPHB4, RPL29, WDR91, PARVA, TRIM28, MTF2, PRPS1, PPCS, BTG3, OGFOD3, BICD1, PHYH, UBA1

Column: srep37099-s2.xls-Gain_and_Loss_genes-Unnamed_7
Caption: Supplementary Sheet
Genes (485): PREP, FASTKD4, SIGMAR1, SH2B3, FAP, LDB2, AKAP8, FN1, CCL20, PCMT1, RRS1, NDUFS3, KLF3, FARSA, BTBD7, RPS9, MCRS1, HGF, NUP153, KITLG, AMDHD2, NAA60, SGPL1, ZNF813, GABARAPL2, NOMO3, ARHGEF40, SPART, ZNF480, CLEC16A, IRS2, ADGRD2, ADAM15, PHLPP1, HAT1, ALDH8A1, NGRN, PTMA, LYPLA1, VEZT, C5AR1, DHX29, TRIM25, PPP4C, TJAP1, MAEA, TAF9, RUBCNL, FKBP4, PAN2, CNOT3, NXPE4, ETS2, H2AC16, DOK3, MRPL34, DOCK9, PTPRB, BNIP3L, MLXIPL, ZNF136, FCN1, EMC7, KCNQ1, GNA13, JADE2, CHST8, WIPI2, CAPZA2, KANK1, CLSTN1, KLHL27, XPO4, FXR2, WRAP73, NPDC1, MOSPD1, MAPK14, TMEM268, PPP1CB, SLC5A7, CAMP, WDR82, PIGQ, STAT3, RBM47, MPST, ANXA3, FBXO22, GATAD1, AACS, BAG5, SHOX, SKAP1, XKR8, IFNA7, S1PR1, ZNHIT3, HEBP2, PCNA, GRHL2, ANAPC13, NDUFV2, CRABP2, MAPKAPK3, TEFM, DDO, PRRC2B, DNAJC7, CSNK1D, PAK3, CTSO, PDLIM7, SLC3A2, KIDINS220, THOP1, CEL, ARHGEF2, ZNF669, SLC30A5, CACNG5, PSPH, TSPAN31, CBR1, RPS18, PLEC, SERPING1, NBN, NCKAP1L, MS4A4A, CACTIN, PNPLA4, VCP, DPEP3, LRRN3, TECPR2, GTF2I, RPS6KA1, ASB8, H2BC13, BCKDK, BAHD1, EXOSC9, IQSEC3, CAPNS1, HFE, DDX42, SPTAN1, GRN, ZFTA, MFN2, ITM2A, CLN5, GBF1, CTSH, SKIC3, CDC25B, ARRB1, ANKZF1, SCCPDH, KCND1, ATP6V0D1, SDCBP, ADGRF1, DYNC1LI2, CNIH4, APP, TEX10, NUCB2, SKI, ZDHHC4, H2AC8, PIK3CD, FBXO46, CDK2AP2, CSF3R, RAB26, MGAT4A, GNL3L, MMP10, EML3, RHOB, SH3BP2, ZNF85, PTGFR, CNDP2, DLST, NHERF1, SUPT7L, COMMD9, CYP51A1, FOXRED2, PCCB, SQSTM1, SUSD6, SERPINB2, DGKQ, PRKD1, ACAA1, ACACB, HIRA, HMGN3, PKIG, FTSJ1, MAN2B1, TXLNG, LAMP5, CBX4, ORC5, GPA33, PPFIA1, TAF10, DNAI7, GPR68, ZFHX3, SIRPA, LYSET, ZMYM3, TRAPPC4, SUMO1, GSK3B, VARS1, RAP1GDS1, MRPL22, NDC80, PODXL2, AGPAT3, ATP6AP1, SPRY2, BCAS4, PKD1, KLHL9, ANPEP, TSPAN7, EFHD1, MXD1, KMT5B, QSER1, ARPC5L, PDE1B, CXCR2, SH3GLB2, GNA11, NDUFAF7, IDH1, AAMP, ASIC4, NPTX2, PPM1A, GTF2H3, MRPL58, RNF115, CRB1, TPP1, SNRNP25, PUM3, RNASE2, CTSE, EXO5, DAAM2, MRPS14, SAR1B, EIF4EBP2, LRTM1, NFATC3, NAA35, NDUFV1, SLC6A3, UFSP2, TAF1B, LCOR, ZNF385D, IL1A, SMCO4, NISCH, ZC3H15, THBS1, DNAJC13, PCDH9, KDM5A, CACNA1A, TARS2, TUBA1B, IER3, WBP2, SLC61A1, TSPAN32, MRPS7, GCFC2, UTP11, PHC1, UCHL5, VDR, CLDN7, OARD1, ANKLE2, COL6A3, SUPT3H, CASP8, TMEM164, WDFY3, COL5A3, WDR83OS, PARL, SEMA4A, PTPRN2, POLR3C, GPR65, ENY2, MFNG, NME7, MKS1, FGF22, COPS5, TGFB1, SAC3D1, MRPL48, SHQ1, CBFA2T3, ROR2, RCN3, CHCHD2, DYNC2LI1, GMPS, ALOX5, KRI1, SRC, UXT, DALRD3, PUS7, H3C8, TJP1, SRI, FUT6, ARAF, IPO4, HOXB9, PRKAR1A, TMEM156, EAPP, SLC13A1, POMT1, STK11, RABEP1, FZD7, NMRK1, GRIK3, PSAT1, SPI1, VPS33B, BCL11B, ATP2C1, SFPQ, CXCL11, PXN, CAMSAP2, RAB7A, SEC61G, NFIL3, NOTCH1, KAT6A, RPL21, RAC2, GOSR2, PITPNM1, KIF1B, TUBG1, ART3, SRP72, MFAP1, TNNC1, CAND2, GPR18, ZNF592, SNAP23, VAMP2, NCOA6, BGN, NDUFB2, HDDC2, GINS2, CHL1, GAK, MEOX2, RPL30, SP2, COLEC12, TMEM126B, FGF9, STXBP6, LFNG, RPS5, FIS1, MZF1, RAB1B, AMD1, SMC5, BMX, CKS2, RPL36A, RAB25, METTL13, ZBTB18, ULK1, DCBLD2, KRT12, HIGD1A, LCN2, MRPL40, ID4, HIVEP2, P4HA1, SLC16A7, EEF1E1, C1S, RPS6KA4, POLR1G, AKAP12, COMMD8, HELZ, KLHL25, BNC2, COL6A1, PPRC1, CNNM4, RGR, TRNAU1AP, RPS6, LIMD1, LAPTM4A, SLC6A20, ROGDI, PRRC1, TM9SF1, ZNF576, HLA-F, BTN2A1, CSE1L, EPAS1, SRP19, VWA5A, ARMC1, PLIN2, ZFP64, CHPF2, PDCD1, DCAF7, ELK4, CELF3, PHF8, RUFY2, MAN2C1, ENOX1, GSC2, ZNF106, DHRS1, UBB, RBX1, LITAF, SIX1, ODC1, WNT2, USP21, MRPS28, ARHGEF18, CCDC9, SOAT1, CXCL5, HHEX, CAMK2B, PIGC, OAS1, FARS2, FASTKD1, PIK3R4, MARK2, MARCKS, UBL4A, CPTP, DHX30, CYP3A5, TGIF2, TRAPPC10, RFTN1, GADD45GIP1

Column: srep37099-s2.xls-Gain_and_Loss_genes-Unnamed_8
Caption: Supplementary Sheet
Genes (491): SNX2, COASY, MDFI, APBB1, TMEM147, SEPHS2, SELENOT, ATP6V0A2, SLC25A37, ZNF124, MYH15, CEP43, ZNF394, L3MBTL1, FAM216A, SIRPG, SYCP1, ATP6V1G1, PFDN5, RELA, DCUN1D1, RPS28, TCAF1, DHRS11, TMEM62, HMGA1, GRAMD1B, RDH14, CRBN, MAVS, HLF, RLN2, TRANK1, TPH1, HLA-A, SPSB3, TESK2, GFPT1, SRF, BRD8, DNAJC15, FRMD8, KDELR1, U2AF2, PHF11, NOP53, ZMAT3, EEF1B2, AUTS2, NEUROG2, TFEC, H3C3, AKR1C3, TBC1D17, ELOC, TASL, GSE1, RPL9, ST6GALNAC5, SBF1, DARS1, CHERP, NRIP3, PLEKHA5, MRGBP, MCM7, IQCB1, ARSB, DRD5, ACTR2, UBAC1, ESRP1, ATF6B, KPNA6, DNM1L, GPR87, CASP2, DDB1, H3-4, PSG5, CD3D, UBXN8, DENND1B, CDKL3, EIF4EBP1, AP1S1, RIMS1, PRLH, CENPQ, CCDC25, CHD1, SGK1, WDR55, SNRPG, FICD, RFWD3, ABL1, STK17B, DAPK1, POLE3, ASCL2, CXCR1, MRM2, TOR3A, EPRS1, KDM6B, ADRM1, GNPDA1, PABPC1, IPO8, CDYL, LLGL1, LYST, VAPA, FBXO11, IL7, ANXA7, G6PC2, ODF2, POR, CYP26A1, SLC6A4, PSMD3, TNFRSF10C, PAQR3, S100A11, CD48, SLC25A44, TMED9, SLC6A6, DUSP10, DDX19A, RECQL, TGFBR3, RORC, SPRR1A, FCGR3B, HMGCL, ALPL, CCDC51, MBIP, PEX5L, SRRM1, VAMP4, NANS, MACROD1, XBP1, TSPYL2, CKAP4, TSC2, MAP3K4, PHGDH, EIF4H, FBXW4, AMPD3, CD74, MIS18A, CLIC5, NALF1, LAS1L, NR1D2, BMAL1, SLC52A2, ACYP2, PFDN2, MID1IP1, GALNT2, MYH9, STAMBP, EMC3, LRP2, UBIAD1, ERCC8, DRG2, FCGR1A, RNF17, CMC4, SH3BP1, LMTK2, VAMP3, ASTN2, KLHL5, FBXO41, MYO9A, LSM5, PRMT2IP, PRKACB, SMURF2, TUBB1, NKTR, SF3B4, DPYSL4, DYM, MDM2, NOP2, SC5D, RSL24D1, REG3A, CCRL2, GBP2, RFPL1, FPGT, ALDH3B1, ST6GALNAC2, CLCF1, CDK3, CDCA8, HMGN5, DARS2, CEP164, CUL7, NPM3, CETN2, KYNU, TCTN3, FKBP5, RAPGEFL1, AKIP1, ZNF165, ZNF710, ACOX2, KRT18, EXTL3, ALOX5AP, ZNF446, UBE2W, FZD8, GIT2, CRKL, DENND1C, GNAQ, HSP90B1, CHD7, NOS3, DPAGT1, ITPRID2, COMMD3, SOCS2, IGSF6, TLR5, FNDC11, SNAPC4, NRBP1, SLC20A2, MRPL15, ACTR1A, IKZF5, LTB4R, CA7, SMURF1, SREBF2, OR7A5, MAP9, NID1, IGF2BP3, SLC12A8, KIAA0753, VOPP1, PIGL, ZNF787, PPP1R14D, CIDEC, CDK13, MAPK3, SAMD9, POLR3G, CKS1B, ATP13A2, SLC9A1, PBX2, HAUS2, ACTR1B, GAS2, ARMCX3, BMERB1, ARVCF, MRPS33, ACVRL1, DNM2, LGALS14, SPHK2, PLEKHG3, CLCN3, RETREG3, ERCC3, CACNA2D2, TMEM223, COL6A2, H3-3B, RGS19, PPID, ATXN2L, MST1R, ZNF202, AGPAT4, NAT1, TAOK3, KLHL21, ZNF277, CDK8, FCRL2, KDM5C, FUZ, SOCS5, UPF3A, ATP6V1A, RLIG1, DNAJA4, PURA, PDCL, SMAD1, OR1F1, SLC2A3, PPP2R1A, PER1, ACP3, RXYLT1, LAG3, SNRPB2, METTL9, SCAMP4, ST8SIA4, CD2, DDX49, LAPTM5, FOSL2, OSGEPL1, GATB, POLR2K, NME1, ICA1, IRF2BP1, NSUN6, ZNF571, PHLDA3, PPP2R5D, ABITRAM, RPS10, GGCT, ALDH9A1, WSB1, ASB13, SIRPB1, IKZF4, QRSL1, SLC38A1, ARFRP1, RSRC1, ARMC6, NAP1L4, BTBD18, GABARAP, TSLIG3A, TBCC, TCTN2, CAP1, SNAPC3, TRIM5, CAPZA1, KCNAB2, CRYL1, TJP3, NDUFB3, NAP1L1, DBR1, ECSIT, POP1, EIF3A, CARS1, CKAP5, IL25, ZFPL1, CANT1, DGAT1, AP1G1, AKT3, ZNF365, H4C6, ISOC2, NAT2, SCARF1, PPOX, RHOA, SEL1L, DCTN2, AGAP2, MANBA, RPL6, AOAH, TRIM46, DNAJC9, BTN3A2, PPP1R11, CHKA, PRKACA, RCN2, TBCB, ERGIC2, SCAND1, TMEM186, ELF4, PPP1R7, PAFAH1B1, HIP1R, F2RL2, PHACTR2, TRIAP1, MGST2, BTBD2, MAPK1, SHC1, RPL15, DYRK3, MEF2D, YEATS4, RARS1, HCCS, SLC25A11, RPA3, ARMCX4, KCNC4, EI24, METTL8, MXRA8, ZNF200, RPL39L, ADGRE2, NPM1, TICAM1, NHEJ1, HCLS1, GSTA1, TMEM161A, LPCAT1, HSD17B14, SEC14L3, RABEP2, CDK6, ATP5F1C, SNAPC5, ATP2A2, MGST3, TMEM38B, MRPL19, MAN1A2, FHL1, IFNA14, PIK3R1, SNRPB, NMUR1, ZMIZ1, DPPA4, C1orf54, CAMKK2, CENPT, RASGRP2, CR1, FEZ2, AGO3, EXD2, HNRNPL, MRPS15, WDR4, TMEM59, VAMP8, EIF5A2, CPA1, RAB40C, SFTPD, KIF3B, UBE2M, NCOR1, POM121L2, ATP6V1D, C12orf43, MSL1, FGD2, VPS26C, SLC6A12, FOXI1, C1orf159, RBMX2, FAM86B1, NAE1, MPC1, COL15A1, MRPL23, PACSIN2, TMED1, CD300A, PCDHB12

Column: srep37099-s2.xls-Gain_and_Loss_genes-Unnamed_9
Caption: Supplementary Sheet
Genes (493): TCF7, KRIT1, RTCB, GPR183, NKX2-5, PDLIM2, KCNG1, ING3, TTI2, GDI1, LYL1, POLM, ITM2B, VKORC1, TMEM40, MYL6B, PTPN2, HLA-DOA, SNRPD1, GIN1, KYAT3, UBE2Q1, CLTC, PDZD8, ENTREP1, CEP72, DXO, SH3BP5, GCHFR, NADK, ARL6IP1, SUB1, FHIT, DCP2, NOC3L, APOBEC3G, PHB2, USE1, LIPF, DTX2, MYBL1, PPP1R15A, NRIP1, NTSR2, TCF4, TMEM47, CD81, RNF170, INVS, ARL6IP4, EHHADH, NREP, FCHSD2, BLTP2, TMEM87A, RALY, FKBP14, HTR6, WHRN, HDAC3, GRK5, SERTAD3, PKN1, MGAT4B, VAC14, TMEM63A, CNP, CTPS1, FANCE, RUFY3, SNAPC1, NABP1, CCND3, RAB3D, ADAMTSL3, SLC31A1, MAGT1, INPP5A, FKTN, NDUFB1, TOM1L2, DUSP5, RRAD, OXSR1, PSAP, TENT5A, INTS15, BIRC2, TUBA4A, IFI27, MUL1, C1QTNF3, ASGR2, TSBP1, CHGA, SPIN1, SLIT2, UNC5C, PSMD8, THOC6, STRADA, HSP90AB1, AP2B1, YJU2, DACH1, CAPZB, NTHL1, LY6G5C, LCP2, ZNF45, OSBP, SLC8B1, STRN4, TRIM32, RUNX1, SLC39A1, GTF2F1, NECTIN1, PTK2, TSLIG2, ZHX2, STIP1, CORO1C, STX18, RAB40A, EEF1A2, NCDN, TAF1A, MAGEB1, RARA, TAL1, SLC2A9, ACVR2B, SRPRB, KRT81, DYNC1I2, USP20, ST7, COX4I1, LOXL1, SPIB, CD59, RUSF1, ICAM2, EFNA1, IER3IP1, SLC19A1, IARS1, NECTIN3, AHCY, ARL4A, PABPC3, C1R, PIGT, POLR2D, HBS1L, TFPI, LY6G6C, DPF3, STAT4, TALDO1, HSPA1L, TERF2, DOCK2, FLNB, DOCK10, DPEP2, IPO7, DCAF13, TAS2R8, TNNT1, SLC2A10, ARAP1, ZNF668, MTNR1B, MMP17, OR2F1, NAGK, H4C3, SLC25A36, MAPK8IP1, SUGP2, PIGK, POSTN, AAGAB, FZD1, CLASP1, ABCF2, UBA7, NLRP2, PSD4, PRRX1, PDE4C, ATG5, PLA2G2D, VPS39, RECQL5, MAX, FAM204A, PGD, PPIG, HMBS, IER2, CGRRF1, ASRGL1, UGCG, C21orf91, SERINC5, IKBKG, FGFR3, GTF2H5, IL32, RCC1, BRD1, NPRL2, LAMA5, WDR77, MFSD12, ACBD3, CTDP1, GEMIN6, NOLC1, IL17B, HCN2, SERGEF, TBCE, RCN1, PPCDC, TRAT1, BBIP1, PPY, LIMK2, CASP5, DDX41, MBNL3, RAB27B, UBR2, SPOCK1, EDAR, KDM3B, ACAP1, DDX23, THOC2, EFHD2, NRTN, PDS5B, MEF2C, RNASEH2B, PPEF1, AHCYL2, PIK3CB, PIP5K1B, JUN, CYP1A2, FBN2, BDH2, KIF22, MON1B, GOLPH3L, CXCR3, ADGRB3, TEF, DCAF16, ADSS2, LIMS1, ITGB7, LAMP1, MMUT, APBB3, SPINK2, SUCLG1, EBNA1BP2, TMBIM6, ZNF771, HHAT, INF2, MANSC1, TUFT1, KRT3, PGM1, EDC4, ADGRE3, MLXIP, CACFD1, PASK, EDRF1, ADARB1, FCGR2A, ACTN4, SEMA3F, DIAPH1, TMCO1, MYO1B, PFKFB3, HSD17B7, H2BC21, PRPF40A, BEND5, NOVA2, NPHP4, SKIC8, UAP1L1, COMMD10, PPP4R1, GRAP2, KLHL7, SEC23B, MED24, MOB4, ZNF593, LYN, TNFRSF14, CD247, TRIM24, MRPL18, SRSF4, EMILIN2, PELI1, PNO1, GNE, CYP2D6, HAUS5, TRPS1, CCDC91, APOE, SLC6A11, COLGALT1, AP4S1, TTLL4, GIMAP5, APRT, PTPN4, MRPL11, SULT1B1, MPHOSPH10, DDX52, ZNF510, ATRAID, ELK1, PILRA, OR3A1, GPR20, HP1BP3, NACC2, CAV3, C4BPA, CAPG, TUSC2, ZNF264, NCOR2, TAX1BP1, SUPT5H, GH2, ENO1, S100A10, WSB2, ANKRD36B, WDR1, GET1, GALNS, PRRC2A, P2RX5, SH3GL2, EXOSC8, ATP6V0A1, MAP7D1, HLA-B, SP110, ETHE1, CCDC15, FNBP1L, LRRC40, HSPA14, ADAM8, EIF3E, EPM2AIP1, AP2S1, CSH2, MAGEH1, TMBIM1, TMEM120B, AGPAT1, CACNA1B, CEBPZ, SCARB2, HEATR1, DECR1, NDRG1, IGFBP4, KIF3A, UBE3A, ASB1, RPS8, RARB, MAPK7, ILRUN, HDAC1, TNFSF10, EIF3F, SLC29A1, BCAP31, MFHAS1, HPS4, ZNF292, NUP98, TMEM184B, RNPS1, CTSS, SLC35F5, TOMM70, TXNL1, CASP6, IFNGR2, KANSL1L, KDM3A, BCO1, PTGES2, LAMTOR3, TKFC, BTBD8, SYNJ2BP, UBE2K, CD160, MRPL28, FBXW7, ITM2C, PHKG1, PEX14, RFX2, DNAI1, RPS3A, ZNF613, PYROXD1, FBXW2, EFS, SSR3, NCF4, BLOC1S1, ATAD3A, ATP5ME, VILL, ANKS1A, FAM107A, PPIB, EED, HSPA1A, SORBS3, OXR1, AXIN1, SFTPB, FAM168B, NUP88, RIN3, MZT2A, RNF208, NEMP1, PPP2R2B, MOS, HSPA5, GTSE1, AVP, CKAP2, CDKN2AIP, ATP8B1, PKN2, IFT20, LYPD3, TRIB3, DTNA, CRIM1, TMEM59L, PPP6C, IP6K1, RPSA, TAF6, MGMT, MED6, E2F4, UCHL3, RNF24, NEIL1, NUFIP1, SLC2A4RG, COG5, COX7A2L, TGDS, MED28, BDH1, AGGF1, IMPA2, TIMM8B, ZNF22, BFAR
